Paper: PMC12021672
Source: Rummagene, which extracts columns of genes from supplementary tables. Genes are given as human symbols even where the study used another organism, and not in the table's order.

Column: JCMM-29-e70476-s004.pdf-1-Unnamed_4
Genes (38): CCL1, CCL11, CCL13, CCL14, CCL15, CCL16, CCL17, CCL18, CCL19, CCL2, CCL20, CCL21, CCL22, CCL23, CCL24, CCL25, CCL26, CCL27, CCL28, CCL3, CCL4, CCL5, CCL7, CCL8, CX3CL1, CXCL1, CXCL10, CXCL11, CXCL12, CXCL13, CXCL16, CXCL17, CXCL2, CXCL3, CXCL8, CXCL9, XCL1, XCL2
